Paper: PMC10280803
Source: Rummagene, which extracts columns of genes from supplementary tables. Genes are given as human symbols even where the study used another organism, and not in the table's order.

Column: 1415-4757-GMB-46-2-e20220358-s2.pdf-92-TF_subfamily_member
Caption: to non-tumor samples from adjacent tumors from TCGA and identified 14,659 hypomethylated probes ( **Table S2A**)  Hypomethylated probes identified from the correlation between tumor samples from the tongue region and non-tumor samples. S2B: Transcription factors binding motifs and TF lists associated with DNA hypomethylation in SCCOT  Click here for additional data file
Genes (5): NR4A2, GCM1, ZNF214, PROX1, TFCP2

Column: 1415-4757-GMB-46-2-e20220358-s2.pdf-109-TF_subfamily_member
Genes (5): HOXA5, TFAP2B, MECP2, MBD2, RHOXF1

Column: 1415-4757-GMB-46-2-e20220358-s2.pdf-114-GeneID
Genes (26): TM2D2, LTO1, CKS1B, LY6K, AGPAT4, MED10, EMC8, MRPL3, CFAP251, DRAP1, CHTF18, RPS6KA4, C11orf24, CHST11, GALNS, IMPDH1, INHBA, DTYMK, SLCO1B3, SUGCT, LPCAT1, FADD, GRIN2D, PSMD13, MLF1, MRPL36

Column: 1415-4757-GMB-46-2-e20220358-s2.pdf-114-Symbol
Genes (27): LY6K, MRPL36, DTYMK, INHBA, RPS6KA4, EMC8, GRIN2D, FADD, SLCO1B3, PSMD13, CHTF18, IMPDH1, MRPL3, LPCAT1, DRAP1, CFAP251, C11orf24, MLF1, TM2D2, TTLL11, LTO1, CHST11, AGPAT4, GALNS, MED10, SUGCT, CKS1B

Column: 1415-4757-GMB-46-2-e20220358-s2.pdf-114-ENSG00000119650; 1415-4757-GMB-46-2-e20220358-s2.pdf-114-IFT43
Genes (26): SEC61G, FAM89A, INHBA, LTO1, OSTC, MED10, WRAP73, MICAL2, GLI4, FASTKD3, NDRG1, PLAU, B4GALT2, PSMD13, NDUFS6, B4GALT4, CLNS1A, HHLA1, ITPA, MRPL36, BRD9, BRIX1, CCT6A, PPFIA1, CHST11, CFL1

Column: 1415-4757-GMB-46-2-e20220358-s2.pdf-115-ENSG00000090530
Genes (33): CCL11, KIF26B, SLCO1B3-SLCO1B7, LOXL2, CLPTM1L, PPFIA1, NSMCE2, PSMA1, KIF18A, PDCD6, CEP131, FASTKD3, KLF7, RAP2B, AQP11, SNRPB, TMEM126B, ZNF622, H3C10, DKK3, PLK1, TPCN2, PSMB7, GNA12, EXT1, CORO1C, CCDC77, WRAP73, ADTRP, AURKA, SLCO1B3, TEPSIN, TMEM44

Column: 1415-4757-GMB-46-2-e20220358-s2.pdf-115-P3H2
Genes (32): CORO1C, CCDC77, AURKA, PSMA1, CCL11, ADTRP, PDCD6, SLCO1B3, WRAP73, TMEM44, AQP11, SNRPB, RAP2B, GNA12, NSMCE2, CEP131, KIF26B, PLK1, H3C10, TPCN2, DKK3, PSMB7, FASTKD3, KIF18A, TMEM126B, TEPSIN, KLF7, CLPTM1L, PPFIA1, EXT1, ZNF622, LOXL2

Column: 1415-4757-GMB-46-2-e20220358-s2.pdf-115-ENSG00000237870; 1415-4757-GMB-46-2-e20220358-s2.pdf-115-AC073130_1
Genes (37): GTPBP4, KIF3C, FANCI, NCAPG2, CLPTM1L, MRPL36, MYDGF, RPL37, NUS1, RIC8A, SHCBP1, SKP2, AP5Z1, MTG2, IFT43, PCID2, UTP18, ISY1, CBX8, HTATIP2, CREG2, RSRC1, CCT6A, CYRIB, H2BC9, EED, DKK3, ZNF639, CTTN, GLRX3, HES4, CHRAC1, NDUFS6, DCAF4, RUVBL1, PAK1, LYSET

Column: 1415-4757-GMB-46-2-e20220358-s2.pdf-116-ENSG00000279692
Genes (33): SLBP, NDUFS6, TTYH3, DDX27, H2AC13, DENR, ZPLD1, LRR1, WDR75, COL5A2, ZNF622, HTRA3, SIAH2, TACC3, ZNF251, SFSWAP, DESI2, MS4A15, GTPBP4, GNA12, APTX, CDK5RAP1, RPS6KA4, GTF2H4, GINS4, CLPB, IL1A, PXDC1, YWHAZ, KIN, C12orf75, KCNK9, FLAD1

Column: 1415-4757-GMB-46-2-e20220358-s2.pdf-116-AC110285_7
Genes (34): COL5A2, GTF2H4, SFSWAP, GTPBP4, CLPB, YWHAZ, KIN, ZPLD1, WDR75, HTRA3, NDUFS6, H2AC13, IL1A, NBL1, FLAD1, C12orf75, TTYH3, DDX27, ZNF622, TACC3, CDK5RAP1, LRR1, RPS6KA4, ZNF251, SLBP, PXDC1, DESI2, GINS4, KCNK9, APTX, GNA12, SIAH2, MS4A15, DENR

Column: 1415-4757-GMB-46-2-e20220358-s2.pdf-116-ENSG00000110104
Genes (37): DROSHA, POLE4, MTFR1, ATP13A3, MATN3, BANP, GTF2H4, ENY2, TLR2, ZNF696, RIC8A, CDC16, SUB1, CTSA, GFOD1, ZFAND2A, FN3KRP, NLRP7, YAP1, CDR2, UBE2I, COMMD5, POU2AF2, ERF, NCAPG2, ZNF622, RHEB, USP35, NSD2, MED20, GMFB, EIF2S1, NDUFS6, EEFSEC, ZFP41, SUPT3H, C20orf144

Column: 1415-4757-GMB-46-2-e20220358-s2.pdf-116-CCDC86
Genes (36): ZNF696, NLRP7, EEFSEC, RIC8A, POU2AF2, CTSA, NSD2, DROSHA, ZNF622, FN3KRP, SUB1, TLR2, NCAPG2, UBE2I, EIF2S1, ATP13A3, GMFB, GFOD1, SUPT3H, ERF, MATN3, ENY2, BANP, YAP1, ZFAND2A, GTF2H4, ZFP41, NDUFS6, MTFR1, COMMD5, MED20, USP35, RHEB, CDC16, POLE4, C20orf144

Column: 1415-4757-GMB-46-2-e20220358-s2.pdf-117-ENSG00000185238; 1415-4757-GMB-46-2-e20220358-s2.pdf-117-PRMT3
Genes (30): CDK5RAP1, DUSP6, DIAPH3, MTG2, FANCG, RIMKLB, MRM2, CCDC137, TTI1, TBX18, DNAAF5, NUDT15, MKI67, LAMB1, ZNF572, BANP, EGFR, CHST2, PRMT3, RHEB, RNMT, SORCS2, ZPLD1, COMMD5, HACD2, PSMA3, EN2, SNIP1, NDUFS6, ANAPC13

Column: 1415-4757-GMB-46-2-e20220358-s2.pdf-117-ENSG00000126216; 1415-4757-GMB-46-2-e20220358-s2.pdf-117-TUBGCP3
Genes (26): PSMC2, C5orf22, ATP5MJ, SEC61A2, ZNF622, HDGFL1, ZC3H3, PLEKHG4B, MRPS28, PCID2, CEP57L1, EGFR, C1QTNF1, PLOD2, PES1, GON7, ZNF511, MINDY4B, GNRH1, EXOC3, RNASEH1, ARPC5, GALK2, PTPRR, CPA5, MTHFSD

Column: 1415-4757-GMB-46-2-e20220358-s2.pdf-118-ENSG00000201736; 1415-4757-GMB-46-2-e20220358-s2.pdf-118-RNA5SP160
Genes (29): LRRC14, HAUS3, ELK3, ATP5F1E, TXNDC9, DNAAF5, OTUD6B, YPEL4, CDK8, C11orf58, PLEKHG4B, EN1, PARP9, SUMF2, FRG1, MTHFSD, JKAMP, FAT1, ASAH2B, CIAPIN1, TMEM203, COPB2, STK17B, DNAH5, DCLRE1B, FCHSD2, ZNF18, MKKS, NRIP1

Column: 1415-4757-GMB-46-2-e20220358-s2.pdf-118-ENSG00000230262; 1415-4757-GMB-46-2-e20220358-s2.pdf-118-LINC02603
Genes (26): IER5, ARPC3, RBCK1, ITPK1, CPSF2, C7orf33, DHCR7, POU2AF2, MYPOP, TIMM13, RAB18, CYP19A1, PARK7, GNB4, DPP9, C6orf62, HDAC9, NPLOC4, SEL1L3, MTRR, ASPHD2, ZC3H18, MB21D2, EN2, TRUB1, DCTN5

Column: 1415-4757-GMB-46-2-e20220358-s3.pdf-2804-Unnamed_12
Caption: adjacent regions. We identified 6,956 hypermethylated probes and 331 probe-gene pairs with negative correlation (**Table S3A**)  Hypermethylated probes identified from the correlation between tumor samples from the tongue region and non-tumor samples. S3B: Transcription factors binding motifs and TF lists associated with DNA hypermethylation in SCCOT  Click here for additional data file
Genes (6): BATF3, TCF3, FOXK1, CBFB, ZNF423, BPTF

Column: 1415-4757-GMB-46-2-e20220358-s3.pdf-7001-ENSG00000167363; 1415-4757-GMB-46-2-e20220358-s3.pdf-7001-FN3K
Genes (34): ZNF578, SPRY2, CSRP1, ZNF486, AGFG2, ZNF682, CD300LG, ZNF320, ISOC1, FGF18, FAM222A, MAP3K14, NFIC, ZNF90, ZNF808, ZNF415, NCAN, PCDHB4, FOXI2, NFIX, CBX7, ZNF701, PCBD2, ZNF287, TMEM52, PRKN, NFE2L2, PITX1, PPARG, MYO1A, AGPAT3, PRDM13, ZNF665, AKAP1

Column: 1415-4757-GMB-46-2-e20220358-s3.pdf-7002-ENSG00000259673; 1415-4757-GMB-46-2-e20220358-s3.pdf-7002-IQCH-AS1
Genes (36): ECRG4, NFIX, CMPK1, PTCH2, HEPACAM2, CD300LG, RAB11FIP1, MUC5B, TBCD, PIM3, PITX1, PIGM, IGF1, ZNF93, ZNF90, TBX18, HCN4, PEX1, FOXI2, PCDHA3, IGFBP2, OAT, SLC38A3, GCNT3, FCSK, SPTBN4, TRARG1, CABCOCO1, DUSP15, PHLPP1, GRAMD4, ZNF808, CCDC121, CDKN2C, GMDS, ATP5MC2

Column: 1415-4757-GMB-46-2-e20220358-s3.pdf-7002-ENSG00000151224; 1415-4757-GMB-46-2-e20220358-s3.pdf-7002-MAT1A
Genes (28): HEPACAM2, ADGRB1, CTNNA2, MAT1A, CFAP46, VEZF1, CUEDC1, TPCN1, TMEM179, KRTAP3-2, FCGBP, ZNF500, FBLL1, SCAND3, TCF15, TBCD, LRP6, TNIK, SYTL3, CACNA1I, ZBTB7B, ALDH2, DHRS12, CADPS, ZNF320, RAB40B, EHF, DLGAP2

Column: 1415-4757-GMB-46-2-e20220358-s3.pdf-7003-ENSG00000174738; 1415-4757-GMB-46-2-e20220358-s3.pdf-7003-NR1D2
Genes (32): ZHX1, NRN1, DYNLL2, ACSL1, DUSP1, PCDHA10, CCND2, STAC2, LEP, SF3B3, MAU2, MKNK2, GRAMD2B, VIPR2, EFCAB14, FCHO2, TAC1, CEBPD, C6orf118, IRX1, PAX2, ZNF404, FILIP1, SCAND3, CTNND1, TTYH2, ATF7, RSPO4, CHMP7, BRF2, CACNG8, GPR26
